Gene lists read by software from the paper's tables and supplementary files (Rummagene). Names were converted to human gene symbols, whatever the organism studied; row order is not kept.

Genes (8): BTG1 HEMK2 LATS2 MDM2 RB1 REST TIPRL TP53
Column: 41419_2022_4661_MOESM3_ESM.docx-0-Assay_Name
Caption: with a 7300 Real-time PCR System (Applied Biosystems). The primers are listed in Table S**1**  SUPPLEMENTAL Table S1

Paper: PMC8901905
